Paper: PMC6450174
Source: Rummagene, which extracts columns of genes from supplementary tables. Genes are given as human symbols even where the study used another organism, and not in the table's order.

Column: fimmu-10-00539.nxml--Name
Caption: 60–64°C for 1 min and 72°C for 14 s. Primer sequences are listed on **Table 2B**  Primer sequences used for qPCR28SAIFM2GAPDHMYBP53PDCD4
Genes (5): AIFM2, GAPDH, PDCD4, TP53, MYB
